Source: Rummagene, which extracts columns of genes from supplementary tables. Genes are given as human symbols even where the study used another organism, and not in the table's order.

Genes (20): CRNN, MCM2, ZSCAN18, DNMT1, KNTC1, CHAF1B, SLC5A1, CHAF1A, PHYHIP, KRT32, THSD4, TBC1D15, CRISP2, BBOX1, AP3M2, SPINK2, CRISP3, CDKN2A, NUP210, FGFR2
Column: bsr-41-bsr20204394.nxml--Symbol
Caption: the data, comparing CC and normal tissues identified 20 DEGs using LASSO algorithm analysis (**Table 2**)  Twenty mRNAs screened by LASSOCDKN2ADNMT1FGFR2KRT32MCM2SLC5A1SPINK2CRISP2CHAF1BBBOX1KNTC1PHYHIPCHAF1ACRISP3AP3M2NUP210CRNNTBC1D15ZSCAN18THSD4

Paper: PMC7955105
